Gene lists read by software from the paper's tables and supplementary files (Rummagene). Names were converted to human gene symbols, whatever the organism studied; row order is not kept.

Genes (27): AGO2, AIF1L, CCL20, CDK6, CNTFR, COL4A1, ESM1, FGF7, FIRRM, GLIS2, JAG1, MCAM, NELL2, NETO2, NTF3, OLR1, OSR1, PAIP2B, PDCD4, PSRC1, ROBO2, RSAD2, SASH1, SCRN1, SPRY4, SRL, TNS1
Column: jcm-08-02041.nxml--Abbreviation
Caption: found to be common (Figure 4A). The list of common genes is presented in **Table 3**  The list of common genes between miR-21-5p targets and genes under-expressed in HNSCC tumors versus normal adjacent tissue)AGO2AIF1LC1orf112CCL20CDK6CNTFRCOL4A1ESM1FGF7GLIS2JAG1MCAMNELL2NETO2NTF3OLR1OSR1PAIP2BPDCD4PSRC1ROBO2RSAD2SASH1SCRN1SPRY4SRLTGFΒITNS1

Paper: PMC6947266
